Source: Rummagene, which extracts columns of genes from supplementary tables. Genes are given as human symbols even where the study used another organism, and not in the table's order.

Genes (114): F2, XRCC3, NEK4, CRHR1, HYKK, SF3B1, FANCA, HLA-DRB1, ATP2A2, GNL3, CSMD1, NGF, HLA-DQA1, CDSN, MICB, FGFR1, CYP17A1, HCN1, MRM2, MAPK3, DRD2, ABCB1, ABCC8, HFE, MSH5, BRD2, HLA-A, HSPA1A, POU5F1, HSPA1L, TRPV4, KCNJ13, AGER, PBRM1, THRB, TMX2, KCNG2, ITIH3, EPHA5, SLCO4C1, MAPK7, GALNT2, PRMT1, NDUFA6, TNF, PSORS1C1, TCF19, CLU, LTA, CACNA1C, CYP2D6, CATSPER2, ATAT1, CACNB2, APH1A, TLR9, CCHCR1, CHRNB4, PSMD6, YWHAE, TRPC4, ANKS1B, CHRNA3, STAT6, MAD1L1, ERBB4, KCNB1, LST1, GRIN2A, NT5C2, PRRC2A, NOTCH4, GRM3, BAK1, KCNN3, SLC32A1, DPEP1, CA14, CHRNA5, TUBB, NDUFA2, PTGIS, LPAR2, HLA-C, EHMT2, AKT3, HLA-B, MUCL3, HLA-DRA, CHRM4, HLA-DQB1, PRKD1, MMP16, DPYD, MAPT, OPCML, KDM4A, SLC44A4, HSPD1, HSPA9, KLC1, CLCN3, FHIT, MED19, NDUFA13, DDR1, MPL, PDE4D, PAK6, TAPBP, PRKD3, CACNA1I, FES, BAG6
Column: elife-70779-table6-data1.xlsx-MAGMA-The_drug-gene_interaction_term_results_of_the_potential_susceptibility_genes_of_schizophrenia_identified_by_MAGMA_in_DGIdb; elife-70779-table6-data1.xlsx-MAGMA-Unnamed_1; elife-70779-table6-data1.xlsx-MAGMA-Unnamed_3
Caption: Enrichment p denotes the p-value of the hypergeometric distribution test. See also **Table 6—source data 1**  The drug-gene interaction term results of the potential susceptibility genes of schizophrenia identified by MAGMA in DGIdb

Genes (18): GRIA1, VRK2, SLC39A8, FEZ1, MIP, ADRA1A, MAPT, DLG1, RGS4, GRM3, TCF4, KCNN3, RANGAP1, NCAM1, ZDHHC8, TPH2, FGA, TSPO
Column: elife-70779.nxml--Gene_name
Caption: 0.632% for eDESE:gene and 0.703% for eDESE:isoform were the target genes of multiple antipsychotics (**Table 5**)  The target genes of the antipsychotics predicted as the potential susceptibility genes by MAGMA, S-PrediXcan, and eDESEDRD2ADRA1ACHRM3CHRM4OPRD1GABRDCYP2D6

Genes (7): OPRD1, CHRM3, ADRA1A, CYP2D6, DRD2, GABRD, CHRM4
Column: elife-70779.nxml--Target_gene

Genes (408): TLCD3B, BIRC2, CHRNA5, PPHLN1, BTBD10, TMED8, FOXJ2, ADCK2, PBX4, GDPD5, PTDSS1, TRIM32, PENK, M6PR, SCN3B, RHOF, NOS1, LMBR1, SLC8A3, SLC23A2, IPO5, ACTR3B, PPP1R3E, TNFRSF11A, EEF2, TPM1, CNTNAP3, WNK2, DIP2C, DHX40, NRCAM, GALR2, DAGLA, DMWD, BRD3OS, ZNF267, ZP1, COMMD3, SIN3B, NALF1, SLC2A13, ZNF285, NHSL2, TUB, CAMKK1, ZNF544, CAPRIN1, PSMD13, CORO6, MEGF8, DIRAS1, PIGT, GALNT11, DEGS2, PNPLA5, RTL6, TXNDC16, SLC30A4, PIP4K2B, UBXN6, PHF20, DNMT3B, PDHA1, GGNBP2, SHFL, DPYSL4, GPR85, FAM24B, FIBCD1, DKK3, FXR2, ABCG4, KISS1R, KLHL34, P3H3, ASIC2, TBC1D30, BCR, MLLT1, SPIRE2, TFAM, CACNG2, ZNF91, GABRG3, SFRP5, BSCL2, TMEM25, MZT1, SPINT2, RNF112, ASPG, CDS2, CELF5, ANXA11, LRRC20, NGB, BRSK1, PORCN, SERP2, BCAT1, RS1, BSPRY, TACR2, SGSH, PBX3, CHRNA7, RPGRIP1L, CHTF8, CANT1, SEPTIN5, BABAM1, TAOK3, TOP6BL, RAD51AP1, ZNF30, PTGIS, OAT, SLC37A1, SHISA9, G6PC3, ARHGDIG, CYP7B1, SELENOV, PAFAH1B3, VLDLR, MOCOS, TIRAP, SRSF6, CNTNAP1, RITA1, SLC5A3, MSL1, PCSK2, DCC, MRPL10, MROH1, GCNT1, DUS1L, TMEM255A, SCYL1, DPF1, CHPF2, STRBP, PUS7L, RBFOX3, TAFA2, TBCD, SLC7A1, PLCXD1, SIM2, MED16, CBARP, LRRC10B, LARGE1, VPS13A, HDAC5, GNAL, SLC25A25, USP47, SLC9A5, MPP3, SLC6A15, CUL1, SEZ6L2, SUGP2, PTPRE, RET, CBLN2, BRI3BP, LRP3, PLXDC1, CACNA1H, USP2, TENM4, MARK2, PGS1, STIP1, SYT13, PDPK1, VRK1, EPDR1, GH1, GNPNAT1, LYNX1, FANCA, KIF11, KLHL42, KRABD4, CCDC120, OPCML, FAM168A, SCO1, SOX1, ATF7IP2, H2AJ, EEF1A2, TTC9, CTIF, STAC2, MIEF1, TBC1D3L, ZNF219, PPP1R16A, HIPK4, DCLRE1A, GALC, PRKACA, TEX29, TCEA2, BCO2, DBNDD1, AFG2B, PIWIL2, GCHFR, VSTM2L, DNAJB5, ALDOB, GLCE, PCNT, HS6ST3, AP1B1, CDK5, AP1S1, WDR44, GLT1D1, RCVRN, LRRK2, ZFP90, SDCBP, AFG3L2, AMDHD1, RHNO1, SLC6A4, MOAP1, ZNF215, CCSER2, CYTH2, MYADM, CSNK1D, AMN, BPNT2, MTHFD1, ZNF398, GARNL3, MAP4K2, TNK1, PROSER3, GRB2, FLYWCH1, EGR3, MPND, TRIM9, LURAP1L, VPS51, NRGN, COCH, OCEL1, RNPS1, GNE, ANKRD26, CHP1, PIWIL4, AARS1, DBF4, DNAJA4, CKS2, VPS50, DOC2B, PITPNB, HSDL1, ST7, NKX1-2, KREMEN1, ME3, SYNDIG1L, RANGRF, ALKBH5, DEDD2, PLPPR2, PUS1, PIGS, SC5D, STAU2, CD274, CCDC92, TDRD12, LARP4B, RCN1, IFFO1, DIAPH2, NUDT10, KRT23, CTSA, CDK16, ZSCAN2, KCNA1, SLC25A40, PNMA8A, DOC2A, ISLR2, KL, COL26A1, PPP2R2D, ZG16B, ACTN1, TAFA5, PITPNM1, CLMP, GPR19, SPATS2, TNFSF9, XKR9, HMCN2, GRIN1, EIF5, JMJD6, CNTNAP2, SEH1L, FADS6, KHDRBS3, ADGRL1, ZNF33A, TM9SF4, MAPKAP1, TTLL12, PPTC7, TPTE2, RPS6KA6, PRPS1, PIP4K2C, SYT15, RNF43, USP20, GART, PAK3, RBFOX2, FIGNL2, EPOP, MAP1A, KNSTRN, ZKSCAN2, DGAT2, FAIM2, MOV10L1, MBD1, JKAMP, ANKRD27, SLC39A9, SPRED3, EIF1AD, NUDT14, POU6F1, ZMAT4, PLEKHD1, SIRPA, TMEM8B, CYRIB, GSG1, RAB39B, SGSM1, KLHL26, SS18L1, SAFB, BOLA2, FBXL15, KIF12, JAG2, SLC29A2, ZNF382, TMEM143, DUSP8, PRDM11, CFAP119, RNF121, FGF14, CSRNP2, KCNJ4, ICA1, MDGA2, HSPA14, PGP, ATP7B, VPS33B, ZNF223, KCNMB4, HSPA5, TIGAR, ATRN, KITLG, ZBTB25, HNRNPL, AVPI1, COL5A1, ZNF541, GNG13, DLGAP4, DLC1, EXOSC1, SGSM2, PRDM15, VAPB, RMI2, CDC6, LY6H, ANKS1B, ACBD4, PDGFD, GRIPAP1
Column: elife-70779-fig8-data2.xlsx-Raw_enrichment_results-Unnamed_6
Caption: of the adjusted p-value of each term. See also Figure 8—source data 1 and **Figure 8—source data 2**  Enrichment results of the genes in the consensus module (colored ‘turquoise’)

Genes (405): PDCD2L, UBASH3B, HOMER3, LSM14B, SYT15B, MSC, CHMP7, PIF1, SAMD10, LIG4, SPHK2, FLRT1, STK32C, TTC8, SFRP5, USP2, RAB15, ELAC2, PABPC1L2B, HAS3, ATP6V0D1, CHAC1, RHOT1, SLITRK1, NTN4, FMNL1, MAP7D2, LMO1, SEMA6B, DPYSL4, EIF2S3B, ST8SIA2, PBX4, STEEP1, HNRNPL, SLC35C1, PKMYT1, STEAP1, KREMEN2, PIP4K2B, TRIB3, RNF157, ABHD8, ABRAXAS2, TRHDE, GID8, NCS1, MED6, RAB2B, FJX1, U2AF1, DOC2A, ZDHHC21, DDA1, VSTM5, ENDOV, PFKP, WASHC2C, TRPC5, PEG10, KCNT1, THSD7A, RNF20, TJP3, MPND, GEMIN4, NLE1, COL2A1, TXNDC11, TRMT6, ZNF169, MAPK3, CATSPERZ, TPSB2, SNCG, TOMM34, VWCE, CA8, LRRC56, NPIPA9, VPS41, STS, DDX6, AKAP10, GNE, TMEM178B, SLC25A41, THYN1, PANK2, ZNG1F, AFG3L2, RALGPS1, CKMT1A, GRIN2D, MSANTD4, RGS6, BMS1, STK24, HDIP1, MESP1, TOMM40, PARP6, PPP1R13B, NUDT14, CCAR2, KLHL10, DNAL4, CDK16, SOHLH1, LTK, SPTB, GALK2, TUBA8, FXR2, STX1B, UPK1A, SNN, SH2D3C, APC2, PRPSAP1, NUDT15, ANKRD29, GFRA1, EFR3A, BAG5, ZNF41, DCAF12L2, ATP6V1G1, RBFA, FRMD3, BTBD6, TPCN2, PUS7L, ZNF681, RAB18, WIPF2, MET, KIF12, PTRH2, KCTD17, GLT1D1, ARK2C, B3GNT4, UBE2I, SMARCD1, SLC4A8, PRPF40B, VPS13A, TMUB2, SOHLH2, ZNF821, SLC12A5, KCNAB3, FLYWCH1, CDH22, WDR7, NUDT10, SAMM50, ZNF385C, CACNG4, MLLT1, SLC47A1, BIRC2, GAS7, ARMCX2, MAP1LC3A, CDC50B, ADAM21, GPR137C, MTDH, SPTLC1, CATSPERG, MYO5B, SULT4A1, MZT1, SPNS2, PRICKLE1, CSTF3, PLPP6, PGAM5, PDXK, CRYGN, KLHL42, CCDC91, TTC39B, ANKRD7, SPRED1, SIRAL2, CCDC32, GAL3ST3, MRPL42, KISS1R, ANKRD54, EIF2S3, RASGRF1, PWWP2B, TIGD3, ZNF66, BMAL1, MSL1, TMEM223, ZNF48, GRK3, TMEM143, CYSRT1, PPME1, RAPGEF1, YPEL2, M6PR, KCNA5, ABCF2, INTS5, PLXDC1, DYRK1A, DNAJB6, NIN, ZFR2, TRMT2B, ZNF628, CCDC120, TMEM117, SHANK3, DOCK4, PRDM12, RAP1GAP2, UBXN2B, GVQW3, TANGO2, COL5A1, HYLS1, CIT, TRPC6, TMEM70, ASPHD2, MAPK8IP1, LASP1, STRC, RAD51AP1, FBXW8, LHX2, UNC13B, RAB40B, SPRED3, MBD2, FLOT2, AP1B1, GRK2, CALCA, NDEL1, NNAT, PTPRO, ZNF623, CHRNA5, GRIN2B, MEGF8, PGAP3, GNPNAT1, TUBB3, COL13A1, FAM171A1, RBP4, LIAT1, ZNHIT2, GALNT9, CARM1, THNSL1, RNMT, SCN3B, UNC79, NSMCE3, ESRRB, MORN4, IRS2, AKAIN1, IFITM10, NUMBL, FAM156A, PIGQ, PARN, TCF25, ZNF382, ADAM22, UCHL3, NBR1, BTBD10, ALKBH4, LMAN1L, NT5DC3, SLC25A42, PANX1, CBX8, RNF215, ZNF585A, WSB2, PNMA8A, ZNF746, FBXO10, ALKBH1, DACT3, PRMT8, REXO1, MBOAT7, ZNF653, SCRT1, PLEKHD1, LRRC14, DNM1, TEDC2, KCNK9, PRDM10, TBCEL, TAMALIN, TMPRSS6, CCNF, FAM110B, CRIP2, JPH4, FBXL20, ACTR3B, ZNF786, AHSA1, SLC35F4, DPY19L2, XRCC1, RIC3, DDX54, DDX3Y, WIZ, SLC8A3, SBK1, TM9SF2, NIP7, PIANP, P4HA3, SGCZ, FBXO27, AS3MT, GAS6, SCARB1, GSK3A, CCDC6, PGS1, ZPR1, MRM1, ADAM12, GRIP1, CHST15, MRTFA, ANK1, NPHS1, PTPRA, ACSL4, HTR5A, BLOC1S3, MEAK7, TUBB4A, AMIGO2, ZNF780B, ZDHHC24, RUNDC1, NIPSNAP1, PNPO, PTGR3, BLCAP, PANK1, G6PC3, DAGLA, ZNF425, TMX4, KL, PBX3, AP4S1, CHAF1B, FBXW2, NAT16, SLC27A2, WDR13, CAMSAP3, BCAS4, CYGB, SLC24A3, GNAO1, SCO1, WDR25, NPIPB12, ZCCHC12, SLC37A1, PYCR3, LRFN1, ENO2, MOV10L1, NRIP1, WDR37, CPAP, RTL6, CDK17, WDR4, MCU, SLC32A1, EML1, SLC68A1, XKR9, GPR162, LONP1, CNNM1
Column: elife-70779-fig8-data2.xlsx-Raw_enrichment_results-Unnamed_8
Caption: of the adjusted p-value of each term. See also Figure 8—source data 1 and **Figure 8—source data 2**  Enrichment results of the genes in the consensus module (colored ‘turquoise’)

Genes (409): SOHLH1, ATP9A, CHRNA7, SHH, FUT1, PGM2L1, FOSB, ALDH1B1, CCDC184, AMBRA1, ZNF398, JMJD6, CRIP2, LOC102724594, NELL2, TEDC1, DYRK1B, INSYN2A, MED26, MPZL3, TBC1D30, ZNF839, SEL1L, SYT15, AARS1, ETV1, SMARCA2, TLK2, GIT1, ZNF493, BMP4, CCDC91, AASDHPPT, TESK1, RTL10, MAPK6, RAB35, CHUK, GDAP1L1, SH3GL2, HYLS1, CILP, CIAPIN1, VAMP2, PTRH2, ARHGAP44, AKR1E2, SFXN2, FBXL19, INPP5A, ZDHHC21, INHBA, ENTPD6, INSL3, THUMPD1, GALNT11, MOV10L1, ZNF626, MAP3K10, REM2, FBXL20, BAIAP3, PARP2, PSMD12, KRT86, TAS2R4, SLC16A2, MAPK8IP1, UBXN6, RASGEF1A, GTPBP10, CNNM1, GRIK4, CSRNP2, CMAS, RSL1D1, UNKL, MINAR1, CYP27B1, ATP6V0C, KCNMB4, LTK, CBX6, TMEM179, ARHGAP28, PRNP, NCAPG2, WDR4, CARMIL2, KCNN1, ARG2, MPHOSPH8, DENND5B, PNPLA3, EIF2AK4, LRRC28, WDR7, HAUS2, LMO7, ARHGDIA, ADGRA1, SIRAL2, PDZD8, ELFN2, RASA4B, SEPTIN6, RUNDC3A, FOXP2, PTGIS, ZNF248, PTER, SYT5, USP51, ST3GAL1, THOC5, CAMSAP1, SLC35G1, FSCN2, INCENP, TUBGCP5, CRHR1, GEMIN4, TBC1D24, MACROD2, POLD3, NALCN, SPIDR, FBXO10, ZNF41, MAGIX, CDADC1, ZNF521, ZC3H7A, TSC1, ELAVL1, ACOT4, ZNF540, CLIP3, TTC39C, MAPK3, PAK1, HTR5A, HAPLN4, GPR162, STXBP1, TMEM117, PIANP, HCCS, RETREG3, NOB1, ADAMTS8, GDAP1, C11orf68, IFIT1, ACOT8, CYGB, OGDHL, TIMM29, ATP1A3, AQP11, EIF2S1, MINK1, CERK, ASB16, SLC32A1, GGH, ABR, TTC9, SLC8A3, RASSF7, TTC39B, PLBD2, CD82, DAB2IP, OTUD5, PDXDC1, SEZ6L2, PHKB, BEX1, WDR25, KLC2, ST7, RPP25, PIWIL4, CAPRIN1, CDK5R1, CFAP410, SLC38A1, HAP1, PRSS8, STAC2, EIF2S3B, ZNF213, ZFYVE27, PDXP, RMI1, SEMA6B, CSNK1G2, TOMM5, STEAP2, FBXL16, DZIP1, GPR173, NSMAF, IPO7, SYT7, ZNG1E, PGS1, RNF113A, TGFBR3L, NGB, HTR7, ZNF484, GCH1, UBE2W, MMP24, EBF3, GRAMD1B, CRB3, GSE1, CARS1, EID2B, ALOX12B, COL2A1, SMARCD3, SPHK2, HSPA5, STAU2, GNB3, ZNF875, DYRK1A, ING3, GSPT1, KBTBD7, PROSER3, HS3ST3B1, SEC14L4, EGR3, KCNB1, UBE2G1, CNKSR2, DNAJC9, SLC25A17, NSMF, DYNLT3, BLTP3B, BORCS8, BMP2, RGS6, ZNF467, GALC, RAB12, CHRM1, LTBP4, CLDN6, MICU1, RNF121, PAK5, GPR19, ARHGAP35, CDK17, SLC66A2, PRRT2, ZNF570, SLC25A41, GLT8D2, UNC13A, GLB1L3, TIGAR, MICU3, TTC5, LONP1, ORAI2, TRIM66, NCR3LG1, DMXL2, SDCBP, TMEM250, SMIM17, ADAMTS5, EEF1A2, DYM, TOP6BL, ZNF367, KREMEN1, TGM1, FIBCD1, KLHL22, ELK3, NEFM, OSBPL8, TXNDC16, LRFN3, ACTR5, STX1B, GLG1, INA, NDFIP2, CRYM, PHLDB3, RNF6, KCNA1, HRH3, GNA11, MAP2K4, CAPRIN2, PWWP2B, FRMD3, PACS1, SLC25A14, MAP3K9, DENND6B, ZNF777, PPP1CA, RALGAPA1, RIOX1, NKX1-2, DRG1, ZNF235, KBTBD6, ERICH5, ATP6V1G1, U2AF1, MSL1, PPP1R37, NRXN2, TMSB15A, AACS, PAFAH1B3, SMC2, TMED3, HNRNPL, RNMT, FGF14, PDGFD, ASS1, UBE2Z, CTXN2, SKA1, PDXK, ATP6V0A1, TRUB2, TUBB4A, DHPS, UNC45A, GPR83, SLC35E1, PSMC1, CALM3, CHAMP1, TSNARE1, C14orf132, GAS7, CDON, KCNJ4, ASTN2, PALM, HYOU1, SNX32, RAD51, FOXH1, ACVR1B, CATSPERZ, PRPS2, WDR44, ANKLE2, DCUN1D2, CYTH2, SACK1H, EGR2, CBX4, GAD2, SPTB, REXO1, ZNG1C, VMA12, CCDC62, PIP5KL1, KRT23, TMEM74B, C19orf12, BAIAP2, RELCH, PSMD11, EPOP, DUSP14, CCDC47, FBXO21, PUS1, LZTS3, PKMYT1, BBS4, KCNJ11, AFG2B, PITRM1, GNG3, SIRT4, WIPF2, LSM12, DAAM1, SORL1, KRT81, EEF2, SLC2A3, DYNC1I1, ELK1, CALCA, DLGAP1, ASIC1
Column: elife-70779-fig8-data2.xlsx-Raw_enrichment_results-Unnamed_10
Caption: of the adjusted p-value of each term. See also Figure 8—source data 1 and **Figure 8—source data 2**  Enrichment results of the genes in the consensus module (colored ‘turquoise’)

Genes (414): TSPAN7, AQP11, FBXW9, DCAF4, PIP4K2B, PTGES2, XRRA1, ELMOD1, ZNF749, TMEM132D, MINAR1, TMX4, ACTR5, CRYGN, PIP5K1B, ZNF213, ATP6V0E2, VAPA, AHSA1, ACTN1, SHISAL1, ZDHHC2, MET, TRPC6, BCL2L10, KRT17, CYP24A1, PRSS36, SLC16A8, MYRFL, KPNA2, SPINT2, CERK, ARVCF, CACNB3, TMEM250, SMARCA4, KCTD1, KPNA3, COASY, C17orf107, SYNGR1, NDEL1, NCR3LG1, P3H3, GRINA, MBD2, MAPKAP1, SGSH, KLHL33, WNK2, PTPRM, BBC3, TM9SF3, ZNG1C, CALM1, ZNF48, ZNF174, ADAMTS13, RRP1B, FGF14, PPP1R16B, ESRRA, ADISSP, TSPAN18, GALR3, NEDD4L, PSMC4, LPCAT4, CAMSAP3, MXRA7, RAPGEF1, RPAP1, TUBG1, GATD3, AMN1, MRTFB, PRH1, SNURF, BCAS4, CA4, CFAP410, TRAPPC2, ACLY, C7orf25, SCN8A, TTC9B, SLC16A7, CWF19L1, RAPGEFL1, CTSA, KLHL34, AMIGO2, USP25, SLC23A2, MCU, SEC16A, ZNF529, GPRASP1, NIPSNAP3B, UBE2W, MAP3K9, NOTUM, RBFA, KIF20B, LYSMD4, TCERG1L, TRHDE, INPP5A, SLC25A25, EPHB6, CTXN2, DACT3, TAMALIN, KLF16, SMARCD1, CTR9, PNMA1, FLRT3, PIP4P1, STX1B, PVALEF, TRIM72, PTPN20, EFNB2, ABCC8, PSMD12, BMERB1, GTPBP10, LSM8, RPRML, TTC9C, NKRF, USP27X, ZNRF1, PKNOX1, PRDM15, CACUL1, VPS11, CDKN3, SPRYD3, C1QL3, DGKB, TTC9, TMEM132E, PHOSPHO1, BRMS1L, PSPC1, GSPT1, DDX25, PDCD11, TMEM268, TMEM255A, MYCBP2, NKPD1, CDK14, NCAN, ARHGEF17, GSKIP, ZNF239, MLLT3, ATG13, MEIOC, TAFA5, SCAMP5, CABLES2, FAM171A2, CPEB1, SESN3, LMTK3, NSMAF, BEGAIN, TMEM106C, UBASH3B, CNTNAP3, SPIN2B, TSPYL2, RASGRP2, PPP6R1, FOXRED1, FJX1, NIPSNAP1, HS6ST3, KCNJ11, TMEM38A, MYPOP, ZNF575, NLRC3, ACOT4, GLB1L2, NANP, CEP170B, UQCC1, DAGLA, TMEM70, DEAF1, AKAIN1, CDK8, CA11, AHNAK2, ANKRD27, ATXN7L3, CHAMP1, MCM4, SNAPC3, RAB15, APAF1, CNIH2, ST8SIA1, ZNF569, LBHD1, SNPH, THRSP, TTC36, KRT8, SIAE, PTGIS, SYT12, DLX5, CANT1, ZNF208, ZNF317, SHISA9, HACD3, CLDN6, ZBTB7A, FERRY3, GUCY1A2, DHDH, KCNA5, CDKN1B, EID3, NDN, GATC, NUMBL, MISP, KLC2, SPATA7, FRMPD1, AGTPBP1, ZFAT, OPCML, RASL10A, GPR137C, PPP1R16A, REXO5, ANKEF1, SH2D3C, GNPTAB, CDH24, UNKL, TBC1D10C, BTBD2, ALKBH4, TBC1D25, AMN, KCNN1, RABGGTA, GNG13, NOS2, MAGEE1, SUMO3, ACP2, ZNF91, ALOX15, NRBF2, DOK4, CBX7, MAP1S, MAPK8IP3, KRT23, MED26, SOCS7, G6PC3, NEUROD2, C11orf68, KBTBD7, FREM1, MMP21, PRDM12, ZC2HC1A, SLC27A4, AS3MT, ELAC2, ANKRD16, KCTD13, TIPE1, LRFN1, ZNF777, PRR19, CORO6, EN2, SYN1, DUT, HAP1, UPK3BL1, TRIM32, NEFH, ALOXE3, SLC43A2, NPHS1, LIPG, LYSMD2, POLD3, C2CD5, MRPS16, SUPT16H, TMEM62, HABP4, ZNF33A, XRCC2, NOS1, PNPLA7, ZNF521, KCND1, ZNF746, KCNT1, HDAC5, AKR1E2, PRC1, USP5, IPO7, RHOBTB2, GRIA4, MFSD11, DENND5B, FLRT2, SAFB, ADGRB1, SIPA1L3, CA9, RANGAP1, PTPRE, ABCB9, VAC14, CBLN1, NAV3, SBF1, CLIP3, XIAP, HCN4, CYB561, ZNF229, SNAPC2, POLR3F, TMEM229B, UBQLN1, EIF1AD, ACSL4, PDPK1, FBXO31, TMEM191C, MCOLN1, ANKRD26, RPUSD4, PFKM, ARHGAP36, TNFRSF11A, PTMS, BLOC1S3, EIF4ENIF1, ESCO1, FBXL20, SPRING1, PARD6A, SCO1, CDR2, CCT8, DBNDD1, TEDC1, KNDC1, TM6SF2, SC5D, POLE, SFRP5, CABP1, SPAG4, VLDLR, MPHOSPH8, MAST3, FOXJ2, ST3GAL2, TEX30, POP1, SEC14L6, FBXO34, ARHGDIA, LMBR1, KIF11, STMN3, CAPRIN2, WNT16, CRB3, ESYT2, NELL2, GLOD4, TTC19, BAHD1, EIF2S3, KCNK15, MLLT1, STIM1, LHX6, FZR1, JKAMP, DGKH, GRIK5, CA8, NEFL, PARG, GCHFR, RTN3, GOT1, BHLHE22
Column: elife-70779-fig8-data2.xlsx-Raw_enrichment_results-Unnamed_11
Caption: of the adjusted p-value of each term. See also Figure 8—source data 1 and **Figure 8—source data 2**  Enrichment results of the genes in the consensus module (colored ‘turquoise’)

Genes (415): ZFTA, STK26, PDXK, KRAS, ZNF529, SLC37A1, TAL2, EIF3A, NALF1, CHUK, HSD11B1L, TUBB4A, ACVR1B, C1GALT1C1, PPIP5K1, AKR1C1, ENOX1, RBFOX3, MADD, SMARCA1, UBE2S, CAMSAP1, SYT15B, OSBP2, KCNJ11, ZNF574, RUSF1, MRPL32, CLDN12, SPOP, PSPC1, GJD2, ACTR3B, CDON, SPPL3, ANKRD7, RBBP9, TRPV6, ESRP2, RAB3A, GALNT16, JPH1, HOMER2, RAB2B, PITPNM1, SLN, TMEM266, DCAF12L2, CALHM1, ARNT2, PPP1R16B, PARN, TUBG2, DLEU7, CAMTA2, CTXN1, GABRB3, CALB2, BSCL2, NOVA2, TSGA10IP, BIRC2, JPH3, SYT1, LONP1, TAFA2, FIBCD1, NRGN, TMOD2, KHDRBS3, FBH1, MFSD11, ZNF559-ZNF177, TIMP2, RBFA, ZNF467, SLIT1, CDC25B, RAB3D, EXOSC3, MTRF1, ADAM12, MRTFB, CYP2A6, HS3ST2, RIOX1, SLC33A2, LASP1, VPS33B, FAM168A, CBX8, DPF1, CYP7B1, AP1S2, ZFYVE1, TMEM62, BRINP1, ADPRM, HSPA8, LRRC61, B3GAT1, ADAM11, ZFP1, PGAM5, PTCHD1, TMEM38A, RILP, RGS6, TEF, NF1, GABARAPL1, MEIOB, NOP9, FSCN2, RFC5, COL2A1, YPEL1, KCNH4, CNIH2, ZG16B, SLC22A17, CDS2, FAM234B, NF2, TNPO2, MEIOC, ARF3, NLK, MSL1, HSD17B12, CACNA1H, ASTN2, JAG2, SETX, CLSTN3, ANKS1B, FAM120A, RELCH, SPC24, EBF3, B4GALT6, FGD1, CKAP5, ADAMTSL2, TDRP, CHMP7, VSTM2B, TMEM70, MROH1, TTC39B, VRK1, STMN2, TP53RK, RAD51AP1, FAAH2, RIMBP2, TP53I11, VAMP2, MAP2K1, UNC119B, BMS1, RAD51, SHISA9, LBHD2, KLHL9, BCAT1, ATXN7L3B, TOP1, DNM1L, TRPC5, PRKAG2, DNAJC5, ADNP, VAMP1, HIF1AN, PPP2R2D, ALKBH8, NR4A1, PIP5K1C, TIMM50, MAP3K9, KPNB1, AP3D1, PYDC1, ZNF780B, RMI1, ADARB1, GPRASP2, ALKBH1, PITPNM2, MGAT3, ANKRD54, LRWD1, SEC23A, DIPK1B, TMEM145, MAPK8IP2, TGFBR3L, KCNH6, WASHC2C, SSTR2, ABCC1, ARC, HEMK2, TRPM2, NLRC3, PGAP3, UBE3C, CST6, ELK1, SNRPN, CDH2, GOLGA7B, RNFT2, GGNBP2, MAST3, GNB3, CYP26A1, NAPG, FLYWCH1, ECD, NPIPA2, ZNF746, VPS26B, CYP51A1, TEX30, KRT18, NT5DC3, BLOC1S3, MINK1, NIPA2, HDX, GRK2, MAP3K10, TMEM223, CILP2, SULT2B1, CENPV, GLE1, GALC, VPS37A, CFAP119, TMUB2, MACROD2, HTR7, MANSC1, SUPT16H, RAB12, B4GALT5, CAPZA2, TDRD12, MTHFD1, BLTP3B, FEN1, ZNF830, UPF3B, LIG4, NUDT10, COX10, CAMSAP3, TIRAP, U2AF1, SHH, MBD1, RBM12, HNRNPL, CTR9, SLITRK5, RTL6, CASK, GAS7, SLC35F4, TOMM40, TMOD1, TTC39C, MRM3, ZNF416, SYNE4, SLC26A11, ALG12, PLCB1, DPAGT1, GCH1, MAPK3, DMXL2, PLCXD1, PSMC1, FHIP1B, SEC16A, VAC14, INSL3, KCNV2, RIMS4, XKR7, TTC7B, ZNF567, SLC25A22, RAP2A, PIP4P1, CFAP410, TFE3, TUBGCP2, LDAF1, TNFSF9, TRPC6, ZNF780A, ST6GALNAC6, CNNM2, DOC2B, DDX21, XRCC1, HAPLN4, KPTN, ADSL, CPAP, MPND, ZNF410, CLVS1, USP12, TANGO2, SORL1, PNMA2, DOK5, WDR7, NEU3, PHF20, CCDC184, ZMYND19, KBTBD3, PISD, GPR162, PIP4K2B, CLCN7, RETREG3, CSRNP2, PTPRR, SRPRA, VPS18, TM2D3, PRSS8, NEFH, DAPK1, GNB5, HAP1, RUNDC3A, DUS1L, B4GAT1, EPB41L3, DNM1, PNMA1, ARSG, SPTBN4, BTBD2, FAM3C, NIPAL2, RC3H2, KCNJ4, SYAP1, OCEL1, LHB, PIP5K1B, ATP6AP2, DUT, KCNC1, MARK4, MAP4K2, PIGS, MADCAM1, TMEM25, PBX3, TAC1, DLK1, ACTN1, SNTG1, STRN4, CA8, KLHL10, PCSK1N, KISS1R, PFKM, BCAS3, IGFBP6, ASAH2, TIAM1, AMN1, BICDL2, GALNT18, SH3GL2, PABIR1, KATNB1, THOC5, POLR2J2, DENND5B, ZNF174, EIF2S1, OXGR1, KCNQ2, ALG8, ADGRA1, SLX4, C12orf75, MYADML2, MEOX2, GNPNAT1, CES5A, MASTL, NPTN, PPP3CB, HACD1, GBA2, CHRDL2, AHNAK2, ELMOD1, NOP56, SNURF
Column: elife-70779-fig8-data2.xlsx-Raw_enrichment_results-Unnamed_12
Caption: of the adjusted p-value of each term. See also Figure 8—source data 1 and **Figure 8—source data 2**  Enrichment results of the genes in the consensus module (colored ‘turquoise’)

Genes (418): CPEB3, ZXDB, MIEF1, GAREM1, GAL3ST3, NDUFA9, WNT10B, CBX4, SLC29A2, GEMIN7, SIN3B, CRYM, RTN2, RALGPS1, CDK14, PRR36, MPPE1, SKA3, FLCN, MYO16, MED6, PGAP6, CDK20, FBXW2, NECAB3, CSTF2T, FADS6, USP31, NR4A1, CLIP3, PARN, ECSIT, NUP50, SPPL3, TJP3, PANK2, DUS1L, TBKBP1, RAB6A, NIPSNAP1, LRRC14, ACOT4, ABCC8, ZNF169, POMT1, TRPM2, TLK2, FITM2, AP2A2, ACTR3C, RRAGA, ST13, UTP14A, UBASH3B, MAPK8IP3, EEF1A2, APBA1, CELF2, ZNF512B, PCBP3, GABRB3, FAM135B, IRS2, MTRFR, SUPT16H, TM6SF2, ACTN1, CCNE1, MAPK8, DCAF4, C19orf12, ACBD4, ASNS, PKNOX2, DNAL4, CDKN2A, LYSMD2, AGTPBP1, CALY, HUNK, PIM2, CATSPERG, PDZD7, ENTREP2, PTGES3L, FAM131B, HS6ST3, VPS53, RASA4B, SHC2, ENDOV, RTN4RL1, MANSC1, TUBG1, KRABD3, HCN2, TRMT6, CD276, TOP1, LIN52, CDK16, SCO1, GALNT11, BLTP3B, USB1, AKR1C2, ADCY9, PRDM11, C11orf87, TNFRSF11A, ZNF287, PRSS36, RBBP7, MYO5A, RTN4R, RBP4, ARHGDIA, TRIM32, UPK2, EIF5, BORCS5, SERGEF, PIK3R2, AP3D1, PYDC1, RAD23B, CBX5, DNAJB6, PFAS, SNURF, PIP5KL1, SHANK3, TMEM250, CDYL2, PKNOX1, FASN, RGS6, DPYSL4, RAB2B, ABHD8, GAL, KCNH4, RTBDN, TSC1, USP35, AP1G2, SUDS3, EIF3L, LMBR1, ZNF385C, PPFIA2, ATXN7L3, TUBGCP5, GNG3, LNX2, OR1F1, ENTPD4, KRT86, PLXDC1, PSCA, WDR45, CCKBR, STAM, PABIR1, ZNF521, ZNF569, ERCC2, ZNF426, MEI1, ASMTL, TMEM200C, AASDHPPT, LASP1, PPM1H, RAB37, ZWILCH, THYN1, NCBP1, CYP46A1, NRXN3, CRPPA, TCERG1L, MTMR7, GOLGA2, SNAPC2, HTR2C, ATP9A, PDGFD, KCNN4, ZNF711, DCC, SPTAN1, TOM1, REM2, FEZF1, SULF2, MOV10L1, CSNK2A3, PHF20, PFKM, INSYN2A, INA, RNF6, CSTPP1, MLLT1, JAG2, SLC39A4, PANX2, CEP126, SPINT2, RAE1, ACOT9, KREMEN2, MAPK6, HS3ST3B1, P3H3, HSP90B1, LIG3, TUBGCP2, RPS6KA5, MEGF8, CNNM1, JPH1, CAMK2G, BCAS4, GALNT18, LTBP2, PUS1, CANT1, DLGAP4, KIFBP, NAPA, DACT3, SIPA1L3, NUAK1, TK1, ZIK1, ELAVL1, FLRT3, KCND2, TOX4, IQSEC3, ERICH1, ACTR6, KLHDC4, PEAK1, CACNA1B, GEMIN4, CD82, STXBP6, CWF19L1, ST7, ACLY, ANKEF1, ZFP3, CLMP, TRAF3, NEDD4L, SPINDOC, DEDD2, FAM185A, SYNGR3, SLC2A14, RAPGEFL1, RAC3, YARS2, MAP3K10, RNF34, FOXRED1, MAPK1, BMERB1, SLC1A1, STX1B, DIPK1B, GH1, B4GALT6, GRK5, VAPA, WDR74, LRRD1, TRAP1, BMAL2, ANKLE2, CBX8, TIAM1, RPUSD4, LCN15, GATD3, SERP2, YWHAZ, RRP1B, FAM222B, TTC8, ST8SIA2, C2CD2L, SPRYD3, CABP7, TPBGL, ZBTB25, DCAF10, NMT1, AGAP4, CRK, RET, HECW1, GPRASP3, PDXDC1, NEURL1, TTC7B, FRAT1, DEPDC5, TUBGCP4, KCNN1, DNAAF2, CDCA5, RAB18, EFTUD2, GGH, NAPB, CEMIP, UBXN6, TSPYL2, CDIN1, FAM163B, CLSTN3, MSL1, RHBDL3, DPYSL2, RABGAP1, ZNF93, ARHGAP35, CELF1, HRK, NELL1, ITGA3, FBXO27, CFAP119, DYRK1B, ZNF843, DHRS11, CAMTA2, MAP2K4, YWHAB, PELI3, PABIR2, GALNT16, NOMO1, ZNF597, GSG1, CCDC106, COASY, ATP1A3, PHLPP2, GRIA3, HEY1, POU6F1, INCENP, EIF1AD, NIPA2, FTSJ1, GDAP1, PTPRA, COPS2, PIANP, FBXO34, LONP1, KANSL2, USP47, ZNF780A, AMFR, FAM171A2, ANKRD13D, CKMT1B, KRABD5, MCMDC2, RNASEH2B, ATXN7L3B, CDKN3, BICD1, DACT1, DPP6, NUMBL, XRRA1, DNAJC9, IPO5, FLYWCH1, POLR2E, LIN7B, MAGED2, KCNC2, SUMO3, CALB2, KRAS, ATP6V0A1, GCHFR, DDX10, SLC25A14, PLD3, SCX, PDE4C, RPAP1, PDCD2L, LINGO3, PLA2G15, ASB8, NOMO3, DGKH, EFNB2, SNAPC3, ZNF410, TMEM8B, BTBD1, PXDNL, ZNG1F, RNF113A, UBE2I, CFAP61, DBP
Column: elife-70779-fig8-data2.xlsx-Raw_enrichment_results-Unnamed_13
Caption: of the adjusted p-value of each term. See also Figure 8—source data 1 and **Figure 8—source data 2**  Enrichment results of the genes in the consensus module (colored ‘turquoise’)

Genes (414): DAPK1, FGF9, ZNF668, MED21, PLD6, MYZAP, TESMIN, ZNF706, CALML3, ZNF682, SLC37A4, REPS2, SCN4A, CBX8, COA1, RAPGEF1, INTS5, RUNDC1, BCL2L10, RNF24, COASY, XRCC2, CCR10, CHAC1, THEM6, L3MBTL2, BMP2, GABPB1, C15orf61, CNTNAP3, INPP5F, TPTE2, BICDL1, POLR3B, POLR3E, MRPS16, NAPEPLD, CCDC157, PTHLH, CACNB1, STK32C, KRT81, PLXDC1, XIAP, UPF2, FXYD7, KCNB1, RUSF1, RAB2B, SYNDIG1, PANX2, SF3B2, NDRG3, SREBF2, GEMIN4, SLC43A2, EXOC6, PKMYT1, ZNF223, PITPNM3, NPIPA5, KLHL42, FLOT2, TUBB4A, MIS18A, GGN, GPR12, CACNB3, B9D2, NEU3, TTC19, KCNK9, TRUB2, C19orf73, DKK3, AKAP11, HIF1AN, SKIDA1, SEMA6B, CHRNA7, MLLT3, CRIP2, WARS1, IMPA1, RIOX1, ZC2HC1A, CCDC184, KLHL35, SLC25A25, GRIN2D, DHRS13, GPR68, PNMA1, IGFBP6, NAV3, B4GALT6, SGSM2, TTC9C, ADAMTS13, ISM1, KCNH2, MAPRE2, ZNF280B, CDIP1, INSYN1, HK1, GUCY1A2, FARSA, OPRK1, KREMEN2, SFXN3, DPP3, ASMT, CTU2, ADNP, PHLPP2, SLC39A9, ZFTA, CILP2, ASB8, BEX1, KDM2B, MATK, DIRAS1, KLHDC2, TDRD12, RAP2A, WDR44, IRS2, YWHAH, OPA3, PPP1R9B, AP3M1, MMP15, MARK2, KBTBD4, UPK3BL1, HIPK4, RASGEF1A, LBHD2, STRN4, MAP3K10, LMTK2, PDGFRL, TLNRD1, PRMT5, CACNA1I, FAM161B, REM2, H4C16, ESRRB, SCRT1, BAIAP2L2, GRIK5, NPIPA7, C12orf43, GNAL, ELAVL1, KCNC1, HTR5A, DKK1, GOT1, TP53AIP1, FAM174B, TTC9B, RBBP9, MADD, RNF215, KCNH4, SLC25A14, DAAM1, PDE1B, INTS6, SAMD10, TIRAP, MAMDC2, GALNT16, SIPA1L3, REXO1, JHY, SOSTDC1, PRMT7, RAB14, PPP1R3F, STT3A, GPRIN2, PTPRN2, SEC16A, CBX6, CAPS2, NALF1, FLT3, KIFC2, MUC6, COCH, DLGAP2, GRAMD1B, COL6A1, LCN15, CALY, ADAM11, SBNO1, SLC35G1, SYT13, ABR, ABCC1, SUCLA2, ADARB1, GRIA4, USP47, CKMT1A, ARHGAP20, GDAP1, MEIOC, BRINP1, ADAMTS10, WDR5, GID4, U2AF1, LINGO1, ADCY9, GABRA5, HSP90B1, PSMC1, ATP6V0A1, ACBD4, GNAS, GAL3ST3, APBB1, SSBP4, ZNF529, PGS1, APBA1, DNM1L, RAB3A, GLT8D2, PTPRT, PKP2, TCAF1, TM6SF1, SLX4, SYN1, ZNHIT2, KLHL22, MAGEL2, CYP51A1, RASD2, MAP1LC3A, ENTPD6, ZNF467, TRIM35, ACAD8, ZSCAN5A, CCDC183, ERC1, ANO5, NPIPA2, PKD1, PTMS, M6PR, LRRC61, TUSC1, CIC, ACVR1B, KRT86, RTL8B, OCEL1, EXOC3L2, VPS39, NECAB2, PIN1, DDN, C17orf75, DPF1, SP6, ME3, ABITRAM, PPP2R2D, IGFBPL1, POLRMT, TP53BP1, BAIAP3, ING3, HINFP, RAE1, ZNF821, UBE3C, ZNF267, SGSH, BBC3, NARS2, ZNF41, ELAC2, SRPRA, CATSPERG, BAIAP2, NEDD4L, JSRP1, SNAPC2, TIMM50, CCIN, FASTKD5, SLK, ZNF263, CDKL5, CNFN, USP5, TMEM255A, SH3GL2, NTS, KCND1, PPP1CA, CREBL2, SERINC3, XPOT, NLE1, PLCXD1, RBFA, PORCN, NUDT21, DNAJC5, ADPRM, FOXD4, WAC, CBX4, SPIN1, LURAP1L, PDCD11, GGA3, STXBP1, POLR1G, FASN, FAHD1, JPH4, NEFM, LDHC, TMOD2, KISS1R, FRAT2, EPB41L1, ZNF671, BHLHE22, XKR9, ZNF843, SYNDIG1L, CYB561, STMN4, SPATA7, CADPS2, WIPF2, CHM, SLC35F4, RAPGEFL1, SPRN, CSNK1D, HEXIM1, AKAP5, ZER1, KRIT1, USP51, GCH1, ZNF367, ERCC6, CSNK2A3, LSM8, FGD1, SLC25A41, FOXJ2, MAFG, SIRAL2, ZNF69, PTPRE, PTPRM, SUMO3, SPRED1, MAP3K9, KRABD4, PELI3, KCNA1, ZNF317, DUS1L, KCNS1, URB1, ACTR6, JPT1, STK24, TOX4, ASXL3, TRMT61A, RANGRF, EARS2, ZMYND11, FBXW8, NANS, ARHGEF7, CA11, GTPBP3, SLC27A4, AIRE, TSPAN18, DUSP14, CCNE1, GRP, ARHGEF9, CDC6, FBXL19, ARHGAP36, RAB40C, DCAF4, CABP7, POLE, STRBP, AFG3L2, PPME1
Column: elife-70779-fig8-data2.xlsx-Raw_enrichment_results-Unnamed_14
Caption: of the adjusted p-value of each term. See also Figure 8—source data 1 and **Figure 8—source data 2**  Enrichment results of the genes in the consensus module (colored ‘turquoise’)

Genes (415): OGFOD1, TEX29, STRC, MMS19, TBC1D16, PDE4C, KIAA0753, PCCA, TMEM184B, ZNF592, OTUB1, NCAPG2, SMARCA2, KCNA5, RBM11, ARMH4, FLCN, TNFSF9, RHOT1, PNPO, MICAL2, HEXIM1, SAFB, ZNF317, ENO2, RHOF, LDAF1, TEDC1, CALHM1, UBFD1, COASY, RAB22A, KLHL9, TPCN2, EARS2, SYN1, LBHD1, DIPK1B, SBF1, CALM1, TRAPPC9, DLGAP4, NDUFAF5, ZNF821, TNFRSF11A, RANGAP1, TP53TG3D, SPTB, SH2D3C, ZNF66, POLR2E, MAP6, AP2B1, PLCB1, TECPR1, KANSL2, LYNX1, PTHLH, SYNGR1, HEXIM2, EN2, FBXW2, KCNH6, SERGEF, PLEKHD1, RAB40B, EBF3, SPRYD3, ZNF582, NDN, HSPA8, HNRNPL, DPYSL4, BMAL2, LHB, FGF22, ZNF267, MAP2K5, TCEAL1, ANKMY2, ATP9A, ATP6V1H, SEH1L, USP47, NEFL, ZSCAN18, KIRREL3, RIMS4, CBX4, LIG4, WNT10B, CCNP, PTGES2, WNT16, MPHOSPH8, PHLDB3, TOLLIP, GAREM1, ACTR5, AZIN1, MGRN1, CFAP410, ABHD8, CACNB1, TENM4, CORO2A, CCDC183, TRIM3, GLOD4, SLC35C1, GSK3A, C1QTNF4, FANCF, IRF2BPL, XYLT2, DAB2IP, STARD5, SPRN, PYGB, RBM48, NKRF, DHPS, NUDT10, SMPD3, FAM90A1, COMMD3, NLGN4X, ICAM5, RAB12, DBF4B, ANKRD16, ZFAND1, RIOX1, YARS2, AR, ADRA1D, CORO7, NHS, CLDN6, MSC, CELF1, PCBP3, CERS3, TXNRD1, LYSMD2, WIPF2, CDKN1B, PHYHIPL, TRIP11, COX10, LZTS3, PPP1R1A, SLC39A4, SIK2, TTC7B, GABRG3, GABARAPL1, EFTUD2, HAP1, ASGR1, RNF152, TUBA1B, LYLDT1, OSBPL8, KIF21A, CYP26A1, EID2B, ATP7B, USP11, SEZ6, CFAP61, THUMPD1, IDH3A, URB1, SCG5, PRDM10, CDH24, PPP3CB, ZW10, CARMIL3, KLF9, PDZD7, COL13A1, STMN2, ACRV1, FBXO21, CYP2E1, PKMYT1, GABRB3, STX1B, TM9SF2, BAG5, THOP1, INO80C, SYT1, ALKBH8, SPIN1, PKIG, ACOT4, NDRG4, ATG9B, FBXO34, SYNDIG1L, NOPCHAP1, SIAE, HABP4, TIGD7, DNAJB6, AMER1, COL5A1, STAC2, ZDHHC24, MPPE1, TTC9B, STOML1, DOLK, RBM23, ZC2HC1A, TMEM62, ZNF503, CSNK1D, WNT5B, VPS35, TBCD, CACNB3, MLX, KITLG, SLC38A8, ZNF382, CERK, EPB41L4B, FOXRED1, TACC2, WDR25, LINGO3, TP53I11, COQ6, PAFAH1B3, CHUK, RABL6, PABIR2, ABCD2, KLF16, MAPK6, TRMT2B, KAZALD1, GRB2, DEDD2, EIF5, PTK2B, TSHZ3, ELL, ASMTL, UPK1A, POLD3, PVR, SLC43A2, SEC61A2, NOTUM, MNT, SETX, MSANTD4, SPTBN4, ZNRF1, ZNF512B, PMPCB, HYOU1, OCRL, MRTFA, KBTBD3, MAMDC2, JKAMP, SLC7A1, TRIM35, TPK1, MTUS2, SCAF1, DRG2, OPA3, IPO5, URGCP, SNAPC2, SHC3, FOXH1, CALR, PPFIA3, DCAF4, CYP2C8, POLR1G, POLR2J2, GRIPAP1, BMERB1, PDHA1, KRT8, SMIM10L2B, GNAZ, DENND1A, PTGIS, PSMD11, SLC2A6, SHFL, QPCTL, PI4KA, SYNJ1, STRN3, OGDHL, SPINDOC, WDR24, CDT1, SF3B2, CCDC88C, SPTY2D1, TAMALIN, SYN3, MYG1, EEF2, ZNF30, RRAGA, GGN, ZNG1E, ATP6V0E2, MYH10, MPP3, ENOX1, SYT15, P3H3, ZNF239, CAPN1, KPNA3, NOMO3, SMARCA1, RBFOX2, ABCG4, SSBP4, CENPV, DIP2C, LTBP2, MEIOB, AJM1, PRSS8, CHORDC1, RILP, SEC14L4, SLC17A7, PCNT, LPL, TBC1D30, ATP1A3, PLAA, SPTAN1, TRIM69, TOX4, CCDC157, H2AJ, TSLIG3B, RAB35, SGCG, CHP1, EDN3, LRRD1, CAMKK2, UNC13A, ATL1, MMP24OS, GRM8, LRRC37A3, PBX4, PDXK, PWWP2B, NOMO1, WDR74, PACS1, TMTC1, SORCS3, KBTBD11, RAB26, DDX55, GLB1L3, KCNH2, SLC5A2, SLC7A8, MAGED2, SUMO3, FSCN2, ZDHHC21, SPRED3, PIGT, GNB5, DPP3, PITPNM1, KLHL35, POLR1E, CYP7B1, SLX9, ZNF248, RTL8C, IGF1, TBC1D25, RIC8B, SELENOV, TRAP1, FKRP, TNFRSF13C, ELAVL1, CNTNAP1, KPTN, PGAM5, SHC2, SLC27A4, UNKL, SLC26A11, ACTR3B, RORA, ANKRD7, SOCS7
Column: elife-70779-fig8-data2.xlsx-Raw_enrichment_results-Unnamed_15
Caption: of the adjusted p-value of each term. See also Figure 8—source data 1 and **Figure 8—source data 2**  Enrichment results of the genes in the consensus module (colored ‘turquoise’)

Paper: PMC9005191 (part 1 of 167)
